Paper: PMC11247506
Source: Rummagene, which extracts columns of genes from supplementary tables. Genes are given as human symbols even where the study used another organism, and not in the table's order.

Column: dmm-17-050191-TableS3.xlsx-Table_2-_Group_2G-Unnamed_0; dmm-17-050191-TableS10.xlsx-STable9-_Group_2G-Unnamed_0; dmm-17-050191-TableS11.xlsx-STable10-_Group_2G-Unnamed_0; dmm-17-050191-TableS11.xlsx-STable10-_Group_2G-Synonym
Genes (17): ATL2 BCL9L ETV6 FGFR1 GRHL1 KLF11 LEO1 LETM1 LETM2 MYB PHF3 PHKB PTP4A1 RILPL2 SERPINB8 SLBP STXBP1

Column: dmm-17-050191-TableS3.xlsx-Table_2-_Group_2I-Unnamed_0; dmm-17-050191-TableS10.xlsx-STable9-_Group_2I-Unnamed_0; dmm-17-050191-TableS11.xlsx-STable10-_Group_2I-Unnamed_0
Genes (34): ANK3 ANKRD17 ARF6 BCL2 BHLHE40 BRSK1 CDH2 E2F8 EDEM1 ERBB2 FGFR2 FGFR4 FOXA1 G3BP2 GAB1 KATNAL1 LMX1B MSRA MYO18A MYO5C NAV2 NR2C2 PRELID1 RAB24 RALGAPA1 RHOBTB1 SAMD8 SCAI TMEM150B TRAF3 UBE2R2 USP12 ZMIZ1 ZNF652

Column: dmm-17-050191-TableS5.xlsx-Table_4-Drivers_Conclusion
Genes (32): ADAM15 ARF6 AUTS2 BCL9L CCNE1 CREBBP DEK EGFR ETV6 FGFR4 FOXP4 GAB1 KATNAL1 MAP2K4 MIER3 MSRA MTRES1 MYB MYC PIK3CA PPCS PRKCI PTEN PTP4A1 RB1 RBM34 RILPL2 SERPINB8 STXBP1 TBL1XR1 TRIO TRPS1

Column: dmm-17-050191-TableS7.xlsx-Table_6-Unnamed_0
Genes (48): ADAM15 AKIRIN1 ANKRD46 ARF6 AUTS2 BCL9L CCNE1 CREBBP DEK DNAJB6 E2F3 EGFR ETV6 FGFR1 FGFR4 FOXP4 GAB1 GRHL1 GRHL2 HEYL KATNAL1 KLF11 LETM1 LETM2 MAP2K4 MIER3 MSRA MTRES1 MYB MYC PATJ PIK3CA PPCS PRKCI PTEN PTP4A1 RB1 RBM34 RILPL2 SERPINB8 SLBP SOX4 STXBP1 TBL1XR1 TM2D1 TRIO TRPS1 UBE3C

Column: dmm-17-050191-TableS9.xlsx-STable8-_Group_1I-Unnamed_0; dmm-17-050191-TableS11.xlsx-STable10-_Group_1I-Unnamed_0; dmm-17-050191-TableS11.xlsx-STable10-_Group_1I-Synonym
Genes (39): ADAM15 AKIRIN1 ANKRD46 APIP ARID4B AUTS2 BYSL CCNE1 DNAJB6 EFNA4 EGFR ENSA ERC1 FGFR1OP2 FOXP4 GRHL2 HEYL MRPS18A MRPS28 MTRES1 MYC NECTIN4 NIT1 NOM1 NOTCH3 PATJ PIK3CA PPCS PPIH PRICKLE4 PRKCI RBM34 SLC12A7 TM2D1 TOMM20 TRIO TRPS1 UBE3C ZNF704

Column: dmm-17-050191-TableS9.xlsx-STable8-_Group_1G-Unnamed_0; dmm-17-050191-TableS11.xlsx-STable10-_Group_1G-Unnamed_0; dmm-17-050191-TableS11.xlsx-STable10-_Group_1G-Synonym
Genes (12): ANKS1B CREBBP DEK E2F3 MAP2K4 MIER3 MTAP NFIB PTEN RB1 SOX4 TBL1XR1

Column: dmm-17-050191-TableS11.xlsx-STable10-_Group_2I-Synonym
Genes (34): ANK3 ANKRD17 ARF6 BCL2 BHLHE40 BRSK1 CDH2 E2F8 EDEM1 ERBB2 FGFR2 FGFR4 FOXA1 G3BP2 GAB1 KATNAL1 LMX1B MSRA MYO18A MYO5C NAV2 NR2C2 PRELID1 RAB24 RALGAPA1 RHOBTB1 SAMD8 SCAI TMEM150B TRAF3 UBE2R2 USP12 ZC2HC1B ZNF652
